Paper: PMC4744715 (part 3 of 3)
Source: Rummagene, which extracts columns of genes from supplementary tables. Genes are given as human symbols even where the study used another organism, and not in the table's order.

Column: IJC-137-2296-s014.xlsx-Verhaak_Messenchymal-Standard_name
Caption: Supporting Information Table S5  Click here for additional data file
Genes (210): CIZ1, VSX1, ENDOU, CDV3, GPR161, SMARCA4, COXFA4, SYT5, NUCLEOLIN, LYRM9, NDUFB1, CHST3, ACTN4, MAT2B, SIDT1, TSNAX, NTSR2, MFSD12, SNTA1, SRF, SRRM2, SSRP1, GABARAPL2, TRAM2, CPNE6, NUP188, RBKS, GRM3, MYO9B, LYRM1, SEC61A1, ATP5MG, FXYD3, RND1, PEX11B, TESK2, EP400, RRP1B, GABRB2, RERGL, CYP46A1, HNRNPM, DHRS9, CALY, CCDC121, PPM1G, TRRAP, KCNJ3, IZUMO4, BICD2, TNNT2, SLC52A2, RAD54L2, SNX11, CDKL2, AK5, YPEL5, CASQ1, SAFB, ANKRD11, KPNB1, SERPINI1, PPP2R5A, FBXO3, ETNPPL, S1PR1, FEZF2, AKAP13, SLC30A10, CAB39L, CDKL3, PTBP1, CA4, NFATC3, GCN1, COX6A1, THTPA, CRBN, NDP, SNCG, HTR5A, LMNB2, DOT1L, MYBPC1, MC1R, GOLGA2, FUT9, ATP5PB, GOLGA3, GUK1, MRPL49, SLCO1A2, KCNV1, TMEM144, MAML1, EPS15, UROS, PPP4R4, DNAJC8, CKAP4, NDUFS3, PRRC2C, TRIO, KDM4B, NCLN, ROGDI, CCK, PAH, PEX19, SLC25A12, RBM10, KCNK1, KDM2A, ANXA3, FLNA, HPCA, CRYZL1, ILF3, KIRREL1, PABPC1, CHN1, IMPA1, NDRG2, HNRNPA3, TCF3, ADD3, ATP5MJ, CHD4, CALM2, CRYL1, TCEAL1, TTPA, LAMC1, MLXIP, P3H3, TPR, HPCAL4, ACYP2, USP33, SLC14A1, GABRA1, CACNG3, GATAD2A, VIP, SST, COX4I1, PRMT8, CLDN10, SP1, LHPP, ABL1, ATP5PO, SNCA, GABRA4, NSL1, TUBA8, TOP1, FXYD1, PPP1R1A, AP3D1, ZSCAN31, IPCEF1, SELENOW, SIRT5, KHSRP, RASAL1, ANXA7, FAM204A, CAMK2G, TENT5A, NENF, SLCO4C1, LGI1, GRM1, AFAP1, KAT6A, RGS7, MDH1, TTC1, MGST3, AKR7A3, MGAT4C, CLCA4, CRIPTO, VILL, SC5D, RBBP6, PLXNA1, DNMT1, MORC1, THOC2, RGS20, RHEB, RAB4B, COX5B, ORC4, NINJ2, BRD4, FGF20, GPR22, CRYM, WIZ, PLIN1, QTRT2, NCOR2, S100A1, SPOCK3, NDUFB3, PRKAG2, BOP1

Column: IJC-137-2296-s014.xlsx-Verhaak_Neuronal-Standard_name
Caption: Supporting Information Table S5  Click here for additional data file
Genes (209): BATF, HK3, S100A11, IGFBP6, MARCKSL1, DPF1, MPPED2, REEP1, CEBPB, SLC11A1, NCF4, RBMS1, MYOF, PLA2G15, ITGA5, C5AR1, DLL3, LILRB3, CLCF1, TCIRG1, SRGAP3, KCND2, TNFAIP3, FXYD6, CYTH4, CYTIP, ARHGAP4, TNFRSF1B, WWTR1, SH2B3, TRPV2, CASP5, DKK1, FPR3, SCG3, GNA15, PLK3, PRSS23, WIPF1, NPC2, MAN2B1, CTSC, ITGA4, LRRFIP1, CLEC2B, KLF12, FGR, FMNL1, SEZ6L, FHL2, STXBP2, CLASP2, NOD2, TNFAIP8, FCGR2B, GCNT1, CNN2, MAN2A1, NF1, DOK3, POLD4, FHOD1, PURG, LOXL1, LCP2, RELB, P4HA2, LOX, LCP1, BDKRB2, WAS, NOD1, ALDH3B1, SIGLEC7, PHLPP1, TGFBR2, ZFP30, TLR2, IL15RA, ST14, IL4R, SDC1, BNC2, EHBP1L1, MAP2, PAFAH1B3, CTSZ, SQOR, ARPC1B, LILRB2, SRPX2, NCF2, VEZF1, NRXN1, THEMIS2, CTSB, TNFRSF11A, APOBEC3C, RAC2, PLAU, LAMB1, RUNX1, CD2AP, BEX1, SLC16A3, RAB11FIP1, PROCR, FOSL2, LY75, TRADD, SLAMF8, ZNF821, PLAUR, ST3GAL1, KYNU, COL1A1, NLGN3, NRP1, SHC1, GRIA2, COL8A2, ACP3, FOSL1, ASCL1, BCAN, COL5A1, ADGRB3, DSE, COLGALT1, IL7R, IL1R1, NRP2, SERPINA1, FNDC3B, S100A4, VDR, CRB1, TES, RUFY3, TRPM2, LHFPL2, SERPINE1, ELF4, CDK5R1, MVP, DCBLD2, SCHIP1, SLC10A3, PTGER4, RAB27A, CCR5, CAST, CHPF2, RUNX2, PIK3CD, LAIR1, LNPEP, MYO1F, F13A1, ZC3H12A, MYH9, FES, TYMP, SIGLEC9, ABL2, DAB2, SFT2D2, LY96, FCGR2A, MYL9, PLBD1, FURIN, ADAM12, TGFBI, HEXA, ITGAM, TGOLN2, MAN1A1, ALOX5, ZNF606, APOBR, IQGAP1, MGAT1, RBM47, ANKRD46, LTBP2, STAT6, RHBDF2, CDCP1, NFKB2, MAPT, COL1A2, AMPD3, CSTA, ENG, THBD, MAPK13, STAB1, CKB, CSPG5, RRAS, CASP4, FXYD5, GSTA4, NCALD, ICAM1, TTYH1, JAK3, THBS1

Column: IJC-137-2296-s014.xlsx-Verhaak_Proneural-Standard_name
Caption: Supporting Information Table S5  Click here for additional data file
Genes (208): ATAT1, NCAM1, CXXC4, MATR3, CDC7, HNRNPH3, LRRTM4, GNG4, TMSB15A, CAMSAP2, OSBPL3, SCN3A, GJA1, CHD7, SOX10, OLIG2, ZNF248, DSCAM, PLPPR1, NR0B1, VAX2, SDC4, VAMP5, EHD2, COPZ2, TMCC1, ZNF217, CLIC1, GSDMD, JPT1, PLCB4, ZC4H2, ATAD5, EPHB4, STMN4, SATB1, RALGPS1, TEAD3, FERMT1, NKAIN1, PCDH11Y, PLS3, MYB, CARMIL1, YAP1, CASP8, EPHB1, CHI3L1, P2RX7, CSNK1E, ANXA4, PELI1, PMP22, LTBP1, ERBB3, PIPOX, DPYSL4, TOP2B, GALNT4, CASP1, BCOR, PHF11, PLAAT1, MMP15, BCL7A, TTC3, FLRT1, ADGRL3, TRIM22, GABRA3, ZCCHC14, BRD3, DCX, ARHGAP33, SOX11, DNM3, TOPBP1, ZBTB5, PPM1E, PLIN3, SOX4, CXCL14, KLRK1, ZNF286A, PLA2G5, TNFRSF1A, LPAR4, SORCS3, NOL4, TNFRSF14, ILK, KIF21B, LGALS3, NSD2, CACNG4, ASL, PAK3, TRO, AMOTL2, INAVA, ARHGAP29, MAST1, C1QL1, SHFL, ZFP69B, WASF1, GSTK1, ALCAM, KDM1A, EFS, SSH3, FGF9, EFEMP2, MOXD1, CELF3, MRC2, CDC25A, MCUB, SLCO5A1, RAB32, CELSR3, CA10, FZD7, MLLT11, MMP16, RIN1, DNAJB5, MYO1E, CPAP, CASK, HFE, STMN1, RBPJ, RAB33A, ANXA1, RNFT2, DRAM1, RREB1, TRIP6, OPLAH, SP100, DUSP26, APOBEC3F, ARSJ, NKX2-2, CRMP1, CPQ, ZNF74, KLRC3, DLC1, TRIM38, MVB12B, ZNF804A, PAK5, DBN1, HOXD3, PCSK5, FHOD3, SWAP70, PFN2, EMP3, CYBRD1, DCAF7, BLVRB, TMBIM1, PCDH11X, TMEFF1, GSK3B, LGALS1, HDAC2, RALGPS2, IL1RAPL1, CBX1, GPR17, RAP2A, KLRC4, CAVIN1, YPEL1, PTPN14, S100A13, NR2E1, UGT8, C1orf54, CHST2, TOX3, PODXL2, MTSS1, FBXO21, MYT1, LRP6, CILK1, JADE3, GADD45G, AGPAT2, ACSS3, GRID2, DGKI, MACO1, FAM110B, ACVR2B, ZNF711, CNTN1, CLGN, SLC1A1, NRXN2, PDE10A, ICAM3, SEC61A2

Column: IJC-137-2296-s013.xlsx-Astrocytes_Markers-Lein_Astrocytes_Markers
Caption: Supporting Information Table S4  Click here for additional data file
Genes (42): BCAN, DBI, PRDX6, CST3, ITGB5, STAB1, GLUL, MATN4, GPR37L1, AQP4, GJA1, MT1A, CD63, GFAP, ALDOC, APOE, SPARC, CLU, PLPP3, MAGI1, SELPLG, HEPACAM, ATP1A2, CLDN5, ITGAM, SLC6A20, SOX8, DIP2A, ID3, NCAN, SEPTIN4, ATP13A5, S1PR1, SPARCL1, GLDC, PLA2G7, GSN, C1QA, ATP1A4, MLPH, EMX2, MFGE8

Column: IJC-137-2296-s013.xlsx-Nueron_Markers-Lein_Neuron_Markers
Caption: Supporting Information Table S4  Click here for additional data file
Genes (63): MAP2K4, GABBR2, GRIA4, YWHAG, CLSTN3, CYRIA, CAMK2A, EGR1, PRKAR1B, CHGB, RTN1, SMARCA2, GABARAPL1, NDFIP1, GRIA2, MAP2K1, CYFIP2, SYNGR3, TRANK1, TCAF1, CAMK2B, MADD, GRIA3, CPLX1, DPP6, FBXW5, MYO5A, BEX2, PTPRN, GRIN2B, SNAP25, ALCAM, JAKMIP1, REPS2, RYR2, PRKACA, PACSIN1, SLC22A17, BMERB1, CHST1, DISP2, NSG2, FLYWCH1, NDRG4, KIFC2, LRP11, RAB6A, TUBA4A, SYP, NEFL, ADD2, SYT1, GPR162, UCHL1, LHX9, GAP43, SH3GL2, CALM2, CHN1, FAIM2, UNC80, NAPB, CX3CL1
